Paper: PMC9898030
Source: Rummagene, which extracts columns of genes from supplementary tables. Genes are given as human symbols even where the study used another organism, and not in the table's order.

Column: 41375_2022_1785_MOESM19_ESM.xlsx-Sheet1-Table_S5
Caption: Dataset 5
Genes (11): BAD BCL2 BCL2L1 BCL2L10 BCL2L11 BIRC5 MCL1 MYC PARP1 PIM1 XIAP
